Source: Rummagene, which extracts columns of genes from supplementary tables. Genes are given as human symbols even where the study used another organism, and not in the table's order.

Genes (19): CHD4, CIART, CIPC, DDB1, EZH2, GAPVD1, KDM1A, KMT2A, MBD2, MTA2, NONO, PRKCA, RACK1, SETX, SIN3A, SMARCA4, SMARCA5, SUV39H1, THRAP3
Column: v1.xml-Table_2-Component

Paper: PMC6502704
